Paper: PMC11247743
Source: Rummagene, which extracts columns of genes from supplementary tables. Genes are given as human symbols even where the study used another organism, and not in the table's order.

Column: 12870_2024_Article_5381.nxml-Table_2-Primer
Genes (10): ATP5PF F10 F11 F12 F2 F3 F5 F7 F8 F9
